Source: Rummagene, which extracts columns of genes from supplementary tables. Genes are given as human symbols even where the study used another organism, and not in the table's order.

Genes (12): CD274, CD276, CD70, CTLA4, HAT1, HDAC1, HDAC2, HDAC3, HDAC5, HDAC6, SIRT1, TNFRSF4
Column: fimmu-13-865975.nxml--Molecules
Caption: . Several specific immune-related targets of acetylation/deacetylation modification are listed as follows (refer to **Table 1**)  Several specific immune-related targets of acetylation/deacetylation modificationPD-L1HDAC2HAT1HDAC1, p300, CBPHDAC6HDAC3PD-1CTLA-4HDACsTIM-3/LAG-3B7-H3SIRT1OX40p300, CBP, PCAF, SRC-1HDAC1OX40L4-1BBL–CD70HDAC2, HDAC7HDAC5

Paper: PMC9108232
